Gene lists read by software from the paper's tables and supplementary files (Rummagene). Names were converted to human gene symbols, whatever the organism studied; row order is not kept.

Genes (1014): CUTA, DYNLRB1, RPS15A, TIMP1, GSTM2, ALYREF, NAP1L1, PSMA2, RPL27A, BGN, AK2, WFDC1, ANP32B, PIN1, TATDN1, BLVRB, ACTR3, DEK, TPI1, HNRNPAB, METAP2, KATNAL2, PGK1, KTN1, JUP, DDX21, RPS23, NUDCD2, PSAP, ECI1, RPS14, EIF4H, RUVBL1, NASP, NANS, RCN1, OTUB1, RPL12, TNFRSF11B, AKR1A1, STXBP1, HNRNPK, CCT5, U2AF2, NACA, CHLSN, A2M, S100A16, SRSF1, PSMA5, DLD, ARSA, FARSB, PLOD3, ATP5F1A, MDH1, NPC2, TUBB2B, PCMT1, FUS, PABPN1, PPIH, CLSTN1, LASP1, GSTP1, HINT1, DPP3, DBNL, XPOT, PSME1, RPL17, RPL15, EPRS1, CDV3, COPE, APP, TARS1, PLBD2, IGFBP2, PPIL3, DBN1, RPS13, CTSA, PRPF19, HSPA13, NCAM2, NRDC, PSMA4, ATP1B1, TMPO, BLVRA, CAPRIN1, PRCP, SERPINE1, HMGB2, L1CAM, CBR1, GART, PA2G4, UQCRH, NAXE, SORD, COL12A1, CLIC1, ESYT1, KCTD6, TPP2, TXN, MCM4, KHSRP, PRDX6, OXCT1, HLA-C, NUDT5, PEA15, MCM3, PCNA, TGFB1, SNRPD2, FUCA1, RACK1, RPL31, CFL1, NQO1, NPTX1, DPYSL3, RPS26, RAB7A, RCC2, CRMP1, EXOSC2, IMPDH2, GGH, UCHL3, ERP44, ANKRD27, GCLM, LUM, NHERF1, UBE2L3, TPM1, LANCL1, FSTL1, AKR1C3, PYM1, USP14, HNRNPA3, PHB2, MYH14, EEF2, THOP1, FDPS, RSL1D1, TUBB8, ERH, ECH1, CNDP2, GALNT7, GLRX3, DDX1, CAPG, SMS, DCTN2, PRDX3, EIF4A1, AIFM1, SRI, PDAP1, MYO1C, AIMP1, PSMB5, PSMB1, MATR3, LSM8, WDR77, TNPO1, CALR, ARPC2, CSRP1, HMGCS1, SBDS, PFDN2, MARCKS, PSMD3, HSPD1, SRSF3, ATP6AP2, CTPS1, PSMB6, PPIC, RPS7, ERP29, CLIC4, FASN, SYNCRIP, TFG, PFAS, TXNDC17, NEU1, SNRPA1, MSANTD4, PPP3R1, EIF3L, TUBB4B, CAST, NAGA, PHGDH, PRMT1, B4GALT1, FSTL3, UBA1, RAN, CFL2, CPS1, TIMP2, CCT2, TUBA1B, MAN2B1, NPEPPS, PSMB8, EZR, DENR, PTBP1, PYGB, RIN2, RBBP4, SNX12, SPINK6, TNFRSF12A, ETF1, BAG2, RPL23A, STIP1, EXOSC7, ARPC4, RNPEP, RPL21, IDI1, EIF5, RAD23B, GLOD4, ANP32E, MAN2A1, RPS11, PFN2, LAMA5, CNN3, TIMM13, RPS19, RNH1, RPL19, NT5DC1, PAIP1, PGP, SPOCK1, PEBP1, WDR64, SKIC8, PFN1, PGD, IPO7, COPB2, RPL35A, POLR1G, XRCC6, RBM8A, AK1, TAGLN, ENO3, GSPT1, RPS3A, HSP90AB1, HTRA1, ATP1A3, FBLN1, ASNS, CFAP263, SF3A1, SRP14, RANBP1, GDI2, GNB1, CBFB, CYCS, RPA1, TPD52, TXNDC12, YWHAE, FBLN5, FKBP2, RPL14, RPL6, CD109, HSPH1, FBN1, LOX, SLC22A10, PITPNB, CLU, PABPC1, MMAB, SNCB, CBX3, CTSZ, YWHAZ, EIF2S1, GMPS, UBE2A, NUCLEOLIN, ARL3, PPIA, VCL, UTS2, RPS16, PXDN, LPL, HSPG2, TBCA, RCN3, VPS35, TOP1, ILF3, G3BP1, ALDH9A1, OLA1, STC2, RPL4, TUBA1C, CRYZ, YWHAG, WDR5, HNRNPR, ARPC5, HMGA1, MYL6, RPL28, SERPINH1, TGFBI, FKBP10, LMAN1, DCTPP1, GMFB, RPL32, RPL9, SELENBP1, YWHAH, FKBP3, RPS12, FAM107B, EIF4A2, SNRNP40, P4HB, PCBP1, DNAH8, DNAJB11, EPPK1, SF3B4, SHMT2, GLUL, HEXA, USP5, MYDGF, TFPI, DNAJA1, CKMT1A, TXNL1, AHNAK, RRM1, IARS1, NMT1, THBS1, SERBP1, CANX, LGALS1, EIF3I, ANXA1, RPLP2, H1-3, MACROH2A1, ATP5F1B, CS, CCN2, PGM2, PTGR1, F13A1, FSCN1, CCT6A, HADHB, ASF1A, MAPK1, RPL22, UBE2I, MIF, BLMH, DPYSL2, RPS2, BOLA2, HADH, NAP1L4, RPS21, RPL30, ECPAS, FBN2, MCAM, SHMT1, PSMA1, TTLL12, CDH13, AKR1B1, COL14A1, GOLM1, PSMB7, MTHFD1, PSMD7, HEXB, LTA4H, RPL7, BANF1, PSMA6, CMBL, B2M, MINPP1, HMGB1, CNPY2, MANF, MET, PDXK, SERPINB6, AIP, CDKN2A, TUBB4A, ESD, LGMN, RPL18A, BKGD, MDH2, NPM1, COL2A1, DNAJC8, RPS24, NUDT21, ILF2, FH, HNRNPA0, TRIM28, SMOC1, PRDX1, ELAVL1, PSMA3, HNRNPH1, AXL, NUCKS1, CLTC, PARK7, ISOC1, HYPK, RPA3, PGM1, RBBP7, CLN5, SPTAN1, COPS3, LMAN2, COL4A2, CTSC, GGCT, ADAM9, HSPA5, PWP1, SNCA, LMNA, TWSG1, CZIB, H1-0, ISG15, GNPNAT1, CHORDC1, FLNA, RTRAF, GNPDA2, SH3BGRL, IGFBP4, FHL1, RPS28, ACO2, PABPC4, ATP5F1C, GLB1, PIR, EIF2S2, RBM3, GAPDH, PRPF8, GALNT2, PSMB4, RPL10, LARP1, ADH5, XPNPEP1, ACO1, PSAT1, PSMC6, GSN, MAN1A1, PAFAH1B1, CFD, GLA, CACNA2D2, XIRP2, LAMA4, RPL10A, PSMD5, NARS1, EIF4B, HNRNPUL2, H1-10, PSME2, IFT25, PCBD1, NT5E, DSTN, CEP290, DDX17, HNRNPM, PDCD5, CTSD, SARNP, MYH10, FUCA2, ARPC1A, LRRC59, JPT1, CSTB, RPSA, ACTR2, MCM6, BTF3, KRT18, TPM3, CCT7, H3C15, HSPA9, RNASET2, P3H1, STMN2, NLN, TOR1B, TUBA4A, CDH2, NAA10, LAMA1, RCC1, XRCC5, NEDD8, COL6A1, PDIA4, NIBAN2, USP39, NSFL1C, AGRN, GLO1, GFUS, PFDN4, LARS1, HSP90AA1, PSMC3, PFDN6, SAE1, FAT2, RPS25, ETFA, PAFAH1B3, ACAA2, SND1, CAP1, FSTL4, GRN, RPL23, XPO1, MCM2, TALDO1, POLR2H, UBE3B, PHPT1, SERPINE2, CALD1, HNRNPDL, TMOD3, CHST15, TPM4, PLEC, EIF3J, EFEMP1, CAPN2, VCP, TAGLN2, SIL1, LMNB2, PTPRK, UBE2R2, SSB, CRIM1, ASAH1, SLC3A2, HMGN5, GNS, SRP9, PLOD1, CGREF1, CBS, SDC4, LAMB1, SERPINB5, TPD52L2, TMEM26, G6PD, EIF3A, TMSB4X, YBX3, AHSA1, ACTR1A, SRSF2, SRRM2, ARHGDIA, RPN2, CAPZA1, HNRNPA2B1, H4C1, MAT2B, PSMA7, SF3B1, MYH9, RARS1, PDCD6IP, SPARCL1, TRA2B, KARS1, RPS4X, CLEC1B, SFPQ, NOP56, CRIP2, ACLY, RPL37A, C1QBP, TPP1, RPL27, RPL5, CHID1, AHCY, SEMA3C, PPT1, ALDH1B1, HSPB1, TXNRD1, RPL24, CDC42, PFDN5, IDE, CPA4, ARPC1B, GSR, TWF1, PRDX2, NPNT, PNP, NUCB2, HMGN1, S100A11, RPS27, CCT4, RPS3, CAD, GSTO1, C3, VASN, PRMT5, GNPDA1, CCN5, OGFOD1, VBP1, IGFBP3, SEC13, ACOT7, DARS1, TPR, EIF1B, HARS1, HSP90B1, BZW2, RPS20, PSMD11, MGAT4B, MAPRE1, DDX39B, NQO2, EIF3B, CRK, IMPA1, CYRIB, AARS1, PSMB2, DHX9, BUB3, DBI, FLNB, HNRNPD, PURA, TCP1, EFTUD2, COL1A1, RPL8, DR1, FUBP1, IQGAP1, CCT8, DDB1, RPS17, MSLN, TKT, TXNDC5, RPL13, COL15A1, HSPA8, PLOD2, IFI30, RO60, S100A6, PSMD1, MTPN, GRWD1, EDF1, PGAM1, MAP4, ENO1, EEF1AKMT1, WDR1, GLUD1, PRKCSH, DDAH1, HELZ, PSMC1, QSOX2, UBA2, TRAP1, SSRP1, EIF6, PDIA6, BASP1, KPNA2, PYCR3, EEF1D, ATP12A, TRPC6, B4GAT1, EEF1G, OLFM1, HBA1, SH3BGRL3, RPLP1, B4GALT5, MSN, HSPA4, SFN, TMA7, CCDC124, PRKDC, GFPT1, EEF1A2, NPM3, DCD, NF1, BROX, RPL3, H3-3A, GCLC, SNRNP200, PDIA3, CIRBP, TUBB3, AGR2, EXTL2, PTPA, FABP5, RPS5, RDX, DUT, CAPZB, PKM, ADPRS, PYGL, RAD23A, EIF3F, ALDOA, USP45, LGALS3BP, ATP6V1B2, SF3B3, RPL11, ME1, TUBB, EIF3G, SUMO1, FKBP4, SNU13, ACTN4, LAMC1, SDF4, PGLS, CCN1, SKP1, VIM, ACTN1, GLRX, PSME3, STRAP, HINT2, GOT1, SNRNP70, PFKP, DYNC1H1, BMP1, VDAC3, VDAC2, MTAP, BTF3L4, ROBO1, CST3, FARSA, NIN, RPS18, CACYBP, ACTB, ACAT2, ENOPH1, F10, SF1, MCFD2, SEC23A, EIF1, COL7A1, LSM3, CAND1, PPP1R14B, FAU, CPPED1, NAA50, CDC37, ATP6AP1, OLFML2A, PPA1, NUCB1, DSG2, YWHAQ, APEH, EIF3M, CKB, CTSL, TMSB10, PCSK9, SAFB, TWF2, CFH, SQSTM1, HSPA4L, CTTN, PARP1, EEF1B2, SERPINB1, ENO2, LAP3, IGF2, HNRNPL, CRTAC1, S100A4, MAMDC2, PSMC2, IGFBP7, PRDX5, SUB1, KPNB1, PODXL2, NME1, WDR12, PPIB, UBE2K, HPRT1, NUMA1, PSMB3, MAT2A, UROD, HAT1, CORO1C, SPTBN1, COPS8, TPT1, MANBA, VPS26A, LDHA, GANAB, CTSB, APOC3, ARPC3, CMPK1, RPL7A, LSM2, SRGN, GSTM3, ACTG1, PFDN1, COL5A1, IGSF10, GFAP, PLA2G15, PTMS, SEMA3F, LSM5, ACTL6A, EIF2A, MSH2, ADSL, PLS3, GBE1, SF3A3, TLN1, KYNU, PAICS, ACP1, RPL18, RPS8, PFKM, SRM, WARS1, RPL38, GDI1, NAMPT, NSF, TRMT112, CRKL, HDGF, COTL1, CSE1L, ATIC, TYMS, HNRNPU, PHF5A, VDAC1, CNBP, LMNB1, DRAP1, BZW1, PTGES3, RPS6, STMN1, H1-5, CTNNAL1, CALU, HSPE1, FKBP1A, NUDC, HMGB3, ASS1, GPI, SF3B2, SDHA, SERPINI1, RPS9, ANP32A, HNRNPF, UFM1, CCT3, CPE, APEX1, IDH1, NIT2, CPVL, SOD1, TUFM, QSOX1, DAG1, FN1, GRHPR, RUVBL2, CAPZA2, PDCD6, PTMA, GPC1, LRRFIP1, ALDH7A1, KCTD12, YARS1, PPP5C, IPO5, SLC25A5, ATXN10, IPO9, PIN4, PAFAH1B2, PRKAR1A, ARCN1, ALDOC, PCOLCE, MRPL12, EWSR1, ADSS2, YWHAB, CD44, SCG2, PPP2R1A, COPS4, YBX1, CBX1, LDHB, SET
Column: Table4.xlsx-Secretome-Gene_names
Caption: Click here for additional data file

Genes (37): COL5A1, UGGT1, LMAN2L, NUCB2, MINPP1, CCT4, AKAP8, COL12A1, BMP1, EFEMP1, LMAN1, ZMPSTE24, MIA3, CRELD2, MAMDC2, LAMB1, TKT, LOXL2, PLCL2, P3H1, NOTCH2, IGFBP7, ITGA11, ZYX, FDFT1, HYOU1, TRIM28, LDLR, GCN1, HSP90B1, SERPINH1, PCSK9, AIMP2, FBN1, THBS1, PLOD2, ADGRG1
Column: Table3.xlsx-PTZ_over_S1R-Gene_names
Caption: Click here for additional data file

Genes (78): PDIA3, ATP6AP1, PLOD3, RCN1, SLC3A2, GALNT2, PLOD1, THBS1, LMAN1, HSPA5, LAMA4, MAMDC2, SERPINH1, HSPA13, MCFD2, TGFBI, VDAC2, MINPP1, FSTL1, COL12A1, MANF, RPN2, IGFBP7, BMP1, PCSK9, COL5A1, B4GALT5, CANX, B2M, DNAJB11, ATP5F1A, GANAB, CLU, P3H1, LAMC1, LOX, RPS3, CCT4, UTS2, CALR, L1CAM, LPL, PDIA4, PPIC, PLOD2, NUCB2, PDIA6, RPS16, FN1, MYDGF, ERP44, RPL22, TXNDC5, TXNDC12, SIL1, HSP90B1, MCM3, FKBP2, HFE, P4HB, PPIB, TOR1B, FBN1, PXDN, CPS1, CALU, RPL11, LAMB1, FKBP10, RPL38, ERP29, APP, AGRN, PSAP, PRKCSH, RPL12, HLA-C, STC2
Column: Table7.xlsx-Sheet1-S1R-Apex_promixal_proteins_detected_in_the_secretome
Caption: Click here for additional data file

Genes (78): PDIA3, RPS3, GANAB, RPS16, LAMA4, CANX, B4GALT5, PLOD3, MANF, HFE, VDAC2, MYDGF, GALNT2, TOR1B, PLOD1, SERPINH1, HSP90B1, TXNDC12, PCSK9, SIL1, HLA-C, LOX, TGFBI, P4HB, NUCB2, MCFD2, HSPA5, PDIA4, FKBP2, COL5A1, RPL22, RPL38, MCM3, P3H1, HSPA13, PRKCSH, PPIB, RPL12, ATP5F1A, FN1, B2M, FKBP10, LMAN1, MAMDC2, LAMC1, L1CAM, STC2, LAMB1, DNAJB11, RCAN1, CYP21A2, LCP1, ATP6AP1, MINPP1, SFTPA2, PDIA6, CALR, PXDN, CCT4, UTS2, FSTL1, BMP1, CALU, ERP44, THBS1, TXNDC5, PPIC, APP, RPL11, PLOD2, CLU, SLC3A2, FBN1, PSMD1, ERP29, COL12A1, AGRN, IGFBP7
Column: Table7.xlsx-Sheet1-Unnamed_2
Caption: Click here for additional data file

Genes (34): HOXA9, ITGA11, B2M, PCSK9, THBS1, KRT5, ZMPSTE24, CYP51A1, MAMDC2, FDFT1, SERPINH1, ACACA, ERGIC1, RPL4, SUN2, PCYOX1, CLU, IGF2R, ACTN1, PLOD2, SLC33A1, RPL13A, PSAP, NCAPD3, RPS8, P4HA2, INF2, ANTXR1, PLD3, PBXIP1, DNAJB11, CCT2, ITGB1, AKAP9
Column: Table2.xlsx-Hal_over_S1R-Gene_names
Caption: Click here for additional data file

Genes (294): PCYOX1, RPS20, GEMIN5, PGRMC1, RPL4, EPRS1, FKBP10, AHNAK, GSTM3, CALU, POGLUT2, MYDGF, P4HA2, PPIC, ERP29, DHCR7, ACTN4, MIA3, PLS3, LDHA, PTDSS1, LRPAP1, RPN1, CRELD2, TRIM25, RPL18A, RPS3, PIGS, MAMDC2, AOC1, TMED9, PON2, LIMCH1, SUMF2, SSR1, SURF4, NOTCH3, SUN2, HOXA9, ATP13A1, NUCB2, CCDC47, MGST1, TMX3, TGFBI, APP, LOX, TMED7, ITPRIP, NUP210, SLC39A7, TXNRD1, ERLIN1, ITGA3, PFN1, RCN2, NOTCH2, SLC3A2, PPIB, VDAC2, MAP4, TKT, RHOA, DNAJC3, HSPA13, SERPINH1, TMEM109, CLPTM1L, CLPTM1, UGGT2, EIF4B, SYNCRIP, SEC61A1, FASN, PLD3, YWHAE, LMAN1, IGF1R, RPL11, RMDN3, SLC25A6, TOR1B, IGF2R, PSAP, TXNDC15, CLTC, SYNE1, NCEH1, TXN, P4HTM, EOGT, JAGN1, ATP5F1A, TAPBP, CALD1, TMEM214, HSPB1, SPCS3, SLC33A1, KRT5, XXYLT1, FBN1, BSCL2, B4GALT5, ADPGK, AKAP9, ADAM17, STT3A, DDOST, CCT2, LAMB1, LMNA, CAPZB, PLOD2, CNN2, JUP, MBOAT7, TOR1AIP1, HLA-C, GPAA1, P4HA1, MESD, RPL38, VKORC1L1, ADAM10, PDIA5, LOXL2, MANF, LDLR, SELENOF, CLU, LPL, POFUT2, ATP6AP1, PLOD3, P3H4, HNRNPK, SRPRB, ITGAV, PBXIP1, THBS1, HSP90B1, PDIA3, TNPO1, HSPA8, TMTC3, TOR1AIP2, GANAB, CANX, CALR, COLGALT1, KRT1, POFUT1, TXNDC5, COPG1, PRDX1, TRAM1, HYOU1, FLNB, TOR1A, TMEM33, MCCC1, ANXA7, LY6K, ASPH, RPS16, CCT4, DYNC1H1, POGLUT3, KRT77, BMP1, KRT10, ACTN1, FKBP9, PLOD1, CNPY4, CKAP4, DNAJB11, GPX8, PDIA4, HACD2, ERGIC1, MAP1B, COL12A1, MOGS, STC2, SRPRA, ALDH3A2, AGRN, B2M, CNTNAP1, FDFT1, CAD, DHCR24, SUMF1, NUP62, ZMPSTE24, CHD6, ADGRG1, STT3B, PLCL2, DNAJC16, MCFD2, PIGT, ERO1A, VKORC1, P4HB, TMEM43, EIF4G1, SIGMAR1, RC3H1, MLEC, PDLIM5, CRTAP, CCDC134, EEF2, NCLN, RCN1, PIGU, P3H3, PCSK9, L1CAM, INF2, ERAP1, LAMC1, FKBP14, FN1, HSPD1, ATP1B3, PRKCSH, TRIM28, ATAD3A, FLNA, IGFBP7, SIL1, IPO7, SEC63, LMF2, SDF2, FKBP2, TXNDC12, MCM3, P3H1, WNT5A, PRDX4, PDIA6, USP32, GALNT2, UGGT1, ACLY, ITGB1, HACD3, MINPP1, RPL12, ERP44, FSTL1, SOAT1, B3GLCT, YWHAQ, COL5A1, MAGT1, HSPA5, TAGLN2, FLNC, ANTXR1, PHGDH, RPL22, TECR, ERLIN2, TMED10, DNAJC10, ITPR1, CLCC1, HSP90AA1, UTS2, RPN2, LRRFIP1, CPS1, LAMA4, PXDN, CAPRIN1, ITGA11, SSR4, G6PD, CTTN, GGCX, SQSTM1, LPCAT3, OS9, DHX9, NCSTN, UBR4, PNMA2, IKBIP
Column: Table1.xlsx-S1R_over_GFP-Gene_names
Caption: Click here for additional data file

Genes (32): ADAM17, WNT5A, THBS1, HSPA5, ITGA11, CLU, ITGAV, PCSK9, SLC3A2, NOTCH2, HLA-C, ITGB1, NOTCH3, ADAM10, L1CAM, IGF2R, LDLR, LRPAP1, CLPTM1, CALR, PXDN, LPL, APP, ERP44, ERP29, ITGA3, P4HB, B2M, ANTXR1, PDIA3, TMX3, PDIA4
Column: Table1.xlsx-Cell_surface_proteins-S1R_proximatome_proteins_found_with_a_Cell_Surface_GO_designation
Caption: Click here for additional data file

Paper: PMC10284605
